Source: Rummagene, which extracts columns of genes from supplementary tables. Genes are given as human symbols even where the study used another organism, and not in the table's order.

Genes (8): NEIL1 NEIL2 LIG3 MBD4 XRCC1 NEIL3 TDG SMUG1
Column: FEB4-8-1763.nxml--Mammalian
Caption: repair route to remove uracil from DNA relies on the base‐excision repair (BER) pathway **1**  Comparison of the mammalian and Plasmodium falciparum BER protein sets and their involvement in short‐patch versus long‐patch BER (cf ‘x’ marks). The functionality of DNA glycosylases is defined as mono‐ (M) or bifunctional (B). Question mark in case of DNA polymerase β indicates that a polymerase β‐like enzyme was reported in P. falciparum, with an activity related to mammalian Pol β; however, the respective gene is not annotated. All abbreviations are listed in the Abbreviations section of the articleDNA N‐glycosylaseTDGSMUG1MBD4NTHL1OGG1MUTYHMPGNEIL1NEIL2NEIL3AP endonucleaseAP lyasePolymerasePol δPol εFlap endonucleaseDNA ligaseLIG3FactorsXRCC1PCNAproliferating cell nuclear antigen 2RFC

Paper: PMC6212640
